Paper: PMC3182759
Gene lists read by software from the paper's tables and supplementary files (Rummagene). Names were converted to human gene symbols, whatever the organism studied; row order is not kept.

Column: 12475_Muller_TableS4.XLS-SupplementaryTableS4-Unnamed_1
Caption: 44 of those were clearly found in pyramidal cells of cortical layer V (Table **S4**)  List of significantly regulated transcripts identified in the present investigation, which had previously been localized by in situ hybridization in layer V cells of mouse sensorimotor cortex (see Allan Brain Atlas; http://mouse.brain-map.org/welcome.do)  Click here for additional data file
Genes (44): ASCL1, SEMA6B, ALCAM, AKT1, GAL, PTBP2, NRP1, DPYSL5, ROBO1, ID2, HOXA1, CDK5, UNC5A, LGALS1, STXBP1, EGR1, NACC1, IL4, SOD1, PPARD, KALRN, GDNF, CLDN11, S100B, FAIM2, ACTB, ID3, BCL2L1, RYK, FUBP1, ID1, RTN4R, CNTN2, SGK1, EEF1A2, UNC5B, PRDX2, MDK, CRH, STAT5A, CSF2, EGR2, IL6, VDR
